Gene lists read by software from the paper's tables and supplementary files (Rummagene). Names were converted to human gene symbols, whatever the organism studied; row order is not kept.

Genes (24): CPT2 MYH6 NME2 CALU PPIA MYH9 RAB1B PGAM1 CYCS PGK1 SDHB RTN4 ACTN1 SPAG1 TLN1 RAB2A IVD ACTN4 NCEH1 RAB7A UBA1 VDAC2 MYH10 HNRNPK
Column: nihms-1754758.nxml--Gene
Caption: identified by LC-MS/MS. A total of 40 proteins significantly interacting with Walras were identified (**Table 2**)  Identification of Walras interacting proteins as revealed by pull-down assays followed by LC-MS/MS analysesMYH10MYH9MYH6G6PIPGK1ACTN4HYEPKAD2ROA2RAB7AHNRPKCATDTPISNB5R3ACTN1PGAM1AATCUBA1RTN4CALUETFDITB1ROA1TCPDNDKBDHE3NCEH1TXND5PPIADX39BSCRB2VDAC2RAB1BMBB1ARAB2ATLN1CPT2IVDCYCSDHB

Paper: PMC8684585
